Paper: PMC9992681
Source: Rummagene, which extracts columns of genes from supplementary tables. Genes are given as human symbols even where the study used another organism, and not in the table's order.

Column: 41598_2023_30585_MOESM5_ESM.xlsx-Sheet1-RD_target_genes
Caption: targets of both BC and the chemical constituents of RD (Fig. 1, Supplementary Table **S4**)  Supplementary Information 5
Genes (148): DHFR, SREBF2, PTPN1, ESR2, NOS3, MDM2, PPARG, NQO2, NR3C1, BRAF, ABCC1, ESR1, TERT, MMP2, DCK, SHMT1, ABCB1, PIK3CG, PABPC1, HSP90AA1, LDHB, ACHE, CASP3, MCL1, CA1, JAK2, CDK6, KIT, FGFR2, PTPN11, STS, PTGS2, FABP7, COMT, CCNE1, MMP3, CTNNA1, SOD2, SETD7, CHEK1, EPHB4, CCNB1, SRC, BCL2, XIAP, S1PR3, FLT1, ABCG2, IGF1R, AURKA, ARF1, MEN1, CNR2, PDPK1, CTSD, AKR1C3, NOS2, BCHE, RPS6KB1, CA2, PTK2, TOP1, PRKCA, TYMS, CA9, NQO1, EPHB2, CYP2D6, EPHA6, RAF1, TGFBR1, IGF1, MMP1, GSR, CBR1, F3, TGM2, IMPDH2, ALDH3A1, MAPK14, AXL, PIK3R1, CYP19A1, MET, FLT3, CHRNA7, MIF, PTGS1, CCNA2, CRHR1, ALDH1A1, CA4, ERN1, CDK2, VDR, ABL1, PLAU, AKT2, INSR, NOS1, NR1H4, CA6, PLK1, ADAM17, MME, DRD2, PLA2G2A, PDE4B, PGR, PDGFRB, AHR, BMP2, HSPA1B, ERBB4, KDR, MAPK8, FHIT, CA12, GLI1, BTK, CYP17A1, CDK4, PRKCD, AR, FGFR1, DAPK1, EGFR, PARP1, AKT1, CYP3A4, RHOA, MAPK1, CDA, CASP7, MMP7, IL2, CYP1B1, EPHA8, CDK1, UMPS, TYMP, EPHA5, ESRRA, PIM1, MC4R, ALK, CES2, GSTP1

Column: 41598_2023_Article_30585.nxml--Gene_name; 41598_2023_30585_MOESM9_ESM.xlsx-Sheet1-receptor
Caption: To identify biomarkers of RD treatment for BC, **1**  The hub targets of RD in BC treatment and the topological parametersAKT1ESR1EGFRSRCCASP3HSP90AA1IGF1MDM2RHOAMAPK1
Genes (10): MAPK1, MDM2, CASP3, EGFR, ESR1, AKT1, SRC, HSP90AA1, IGF1, RHOA

Column: 41598_2023_30585_MOESM4_ESM.xlsx-Sheet1-Disease_gene
Caption: from the DisGeNET, GeneCards, OMIM, PharmGKB, and TTD databases and removing duplicates (Supplementary Table **S3**)  Supplementary Information 4
Genes (831): GNL3, PHB1, JMJD6, KYNU, MLH1, RRAD, ABCC1, SLC10A6, GALNT16, GPX4, MMP14, MT-CYB, SPIDR, BMPR1A, EPHB2, CADM1, FHL2, CA6, LRRC3B, KLK3, RIPK1, TP53BP2, EPOR, RSPO3, RHOA, ADGRG7, MC4R, IL6, APOBEC3B, SPATA18, SYNJ2, STAT3, HSP90AA1, CDKN2B, C3, PTPN1, CYP2D6, WWOX, ANGPTL4, RAC1, VEGFC, EDN1, ATM, APRT, MET, PERP, PDGFB, SDHB, OPCML, NBN, E2F7, DRD2, SELE, EHMT1, MUTYH, FGF4, CXCL9, PARP1, CRY2, STMN1, FGF3, AURKA, DLEC1, SRC, FLNA, SETBP1, KRT20, FLT4, RXRB, PLK4, HIC1, MAP4K2, ETS2, AR, DLL1, ERBB4, LDHB, TOX3, HES1, MELK, CDKN1B, ZFHX3, PRKN, ADRB2, PMS1, EZH2, EMSY, CHEK1, TBX3, PPARGC1B, FLT3, RB1CC1, KLLN, FOXA1, GSTM1, IGFBP7, CXCL3, LLGL2, HNRNPK, KISS1, LEPR, BAX, VDR, BMP4, MT-CO1, CAT, CCNA2, LOXL2, TNFSF13B, EPHA8, NQO1, SOX2, ALDH3A1, TGFB2, CDA, LAG3, PAK1, PPCDC, KLF6, IMPDH1, XRCC3, MMP9, ARID1A, PTGS1, MAP4K4, ANGPT1, MRPS23, SNAI2, CD74, GNAS, EHMT2, TRERF1, TNF, FGD4, RECQL, CTNNB1, H2BC4, MAP2K1, H2AX, MST1, CENPF, FGF10, PLK2, MYH9, FST, PSEN1, RELA, PPM1D, SLC2A5, DLL4, PRKCA, ENG, NCOA2, HEYL, VHL, ADAM17, RABL3, BRIP1, TGM2, GSTP1, ERN1, CCNB1, SUFU, MRE11, KRT18, MMP2, NFKBIA, IL10, IGF2, SLAMF7, CCL2, CREB1, RMND1, CEACAM5, CA2, TP53AIP1, MAP2K4, NOTCH1, STAT5A, NRIP1, CXCR4, RNF43, HRAS, HSPB1, PIGB, IL17F, SSU72, MSR1, PDF, UGT2B17, IL12B, CCND2, CD44, SULT1A1, RGS2, ECT2L, DCC, EPHA6, CDH2, CBR1, RRM2B, ZC3H11A, DNMT3B, HOXB13, NMBR, PLA2G2A, FN1, SERPINB5, POLE, NSUN3, GPX2, LSP1, INSR, EXO1, CHEK2, POLD1, RBFOX1, CD3E, TEK, SULT1A2, FGD5, ZNF365, EEF2K, FANCD2, TUBB2A, TNFRSF10B, VEGFA, CUL5, HFE, F3, PIM1, SHMT1, MLH3, CDKN1A, FGF8, ZNF366, FOXM1, ERCC1, CSF3, IGFBP5, TIMP1, BCL2A1, FANCM, HERC2, PRKAA1, THEMIS2, DOCK4, MSH6, CDKN3, FANCE, ZNF423, NQO2, PGBD3, MECOM, RBM3, MTR, RAD51B, SERPINB2, UBD, TANK, VIM, MED12, CDKN2A, NCOA3, MSLN, EPCAM, NR2F1, TFF1, PPP2R1B, CFL1, GPX1, SOX9, LEF1, MYC, NFE2L2, H2AC18, CYP4A11, IL1RN, CXCL8, FH, DAPK1, ESR1, RAD54B, BMPR2, DMD, H6PD, GPI, GRIK2, TFPI2, MMP3, NR1H4, DNMT3A, DROSHA, STAT1, APC2, FLCN, SDHC, CYCS, AXIN2, CXCL12, WBP2NL, KCNH1, BTK, RAD54L, MTDH, POT1, PLAU, ELP3, MAPKAP1, CD96, CLU, BIRC5, DIO3, CSF2, RAD51D, ABCG2, PPP2R5D, MMP1, TOP2A, DOP1B, PDGFA, CCL20, GATA3, CREBBP, SOD2, MSH2, TLR2, NDRG1, FBXW7, TYMP, DAP3, TNFRSF11B, BIRC7, CSF1R, HOXB9, AKT3, PRKAG1, IL1B, TOP2B, CTTN, MMP7, MTHFR, ALK, TNFRSF11A, HPSE, TFRC, CDK1, PTGS2, DDIT3, C11orf65, YBX1, RARA, SMAD7, MAP3K19, NUDT2, NRG1, RBBP8, ADAMTS1, FBXO21, AKR7A2, MEN1, CASP9, AXL, DICER1, JAG2, RPS6KB2, TGFBR2, ARRDC3, FGFR4, MAP3K6, AKAP12, EPB41L3, SLC16A3, ELAC2, BIRC2, HEY2, CHRNA7, ETV6, SYNE1, SDHA, CYP1B1, MAP3K1, CYP3A4, BCL2, FOXQ1, ARF1, GJA1, PIK3CA, PPARG, FLACC1, NCOR1, KLK10, IFNG, SNAI1, TXN, UBE2C, OCLN, MTUS1, PTHLH, HNF1B, MCL1, ICAM5, PDE4B, BRS3, TCL1A, TP73, KIT, TSC1, MDM2, BIRC3, IGF1R, LRMDA, TSC2, AREG, AKR1C3, REPS2, PLK1, LIMD2, EFNA1, LRRC56, CPT1A, BARD1, MKNK2, BCL10, WNT10B, DPYD, FHIT, CTSD, GALNT12, PRC1, RRAS2, MSMB, MTOR, MISP, ESRRA, RXRG, MGMT, MKNK1, RCCD1, RBX1, PALLD, TNFSF10, PTCH1, GPNMB, CLDN1, CASP7, ING1, ARTN, CCND1, PDGFRL, CRY1, TP63, KRT8, RAF1, GNRH1, BAP1, DKK1, APC, ACHE, FOXO1, HMOX1, FGFR2, CCNK, PRKAB1, MSH3, PDPK1, SDHD, KRT5, COMT, AGR2, TGFA, CASP10, CES2, TYMS, ZMIZ1, PGR, APH1A, MAPK1, NCOA1, ESR2, ERBB3, NOS3, IFNB1, ZEB2, SLC5A5, XIAP, LGR6, DDX5, UMPS, AIP, RARB, PIK3CB, EPHB4, KMT2D, MDM4, LBX1, SNCG, SLC39A6, IRF1, BCAR1, EHBP1, AOPEP, BRCA1, CDKN2C, HIF1A, PLAUR, CMPK1, STARD8, MXRA5, PIK3CD, SMAD3, NOS1, TIMP2, HMMR, FGF2, FASLG, ELK3, SFRP1, MAP2K7, NR2F6, CDH5, BMP2, MIF, ACTB, PDGFRA, BTN3A2, TGFB1, S100A4, CDK2, CST6, RASSF1, NFKB1, YAP1, SGO1, PSENEN, HSPB3, MKI67, GLS2, MAP3K13, TMEM127, CNR2, RICTOR, RPS4X, NKX2-1, TWIST1, CSF1, SDHAF2, SLC2A10, CA9, CLDN4, DNMT1, E2F1, GLI1, ROS1, L3MBTL3, PRKG1, ERBB2, TUBB1, NTRK3, PBOV1, NRAS, GREM1, SMAD2, BLM, S1PR3, MCC, HSP90AB1, ZNF404, DNAH12, RPS6, ABCB4, MED28, TFAP2A, RB1, CASP3, SLC2A2, CAV1, CYP1A1, CA4, CDC73, TOP1, FOXP3, SLC28A1, PRL, TUBB3, DEPP1, BCL2L1, RNF8, LEP, ACVR1, BMI1, ABCC5, CSMD1, MAD1L1, AKT1, CYP17A1, CDK6, SFRP2, MAPK14, TNFSF4, FABP7, STXBP4, BUB1, STK11, ROR1, EPM2AIP1, GRB7, EGLN3, ATR, MUC1, HDAC1, TP53BP1, BCHE, ABL1, GZMB, RPS6KB1, NF1, CA1, PIK3R1, NME1, PHGDH, PTPRD, HRG, GSR, JUN, CCNH, APH1B, SMARCB1, IL2, RNASEL, LY75, SMARCE1, PTPN11, SERPINA3, CYP11B1, ADAM33, FTO, SPP1, PTK2, CASP8, BCAS1, PMS2, WT1, DGKI, MAPK8, CD274, KRAS, ABCB1, DEK, PRKCD, SFRP5, NF2, CDH1, SLC2A1, ENO1, SLC22A16, PRLR, SETD7, HGF, FGFR1, FOS, TGFBR1, CDK4, IFI27, NTHL1, CEACAM3, IMPDH2, NOTCH2, KRT19, PIN1, TP53, TERT, FANCC, MAL, DSC3, PRMT5, ATG10, ERCC3, IGF2R, BRMS1, IGF1, PAEP, PDGFRB, NOS2, TNIP1, SMARCA4, IBSP, EGF, STS, FASN, SMAD4, BUB1B, IDH1, NDUFS3, CTLA4, NOTCH4, SP1, LAMTOR5, FKBPL, ABRAXAS1, NCSTN, TPBG, FAS, ETV4, PRKAR1A, PIK3CG, ERCC2, EP300, SLCO1B1, JAG1, COTL1, IDO1, NSD2, MEIS1, RNF115, PBRM1, ZEB1, KRT7, RAD50, RAB27A, PALB2, KRT14, APOBEC3A, ATP7B, WRAP53, BACH1, ZNF215, GLS, PDZK1, AKR1C4, MAP3K8, AFP, C1QBP, ADAR, SIRT1, BMP6, TNFSF11, CYP2A6, CTAG1B, DES, BRMS1L, HHEX, CCNE1, SIM1, THBS1, EPAS1, IGFBP3, PTEN, AKT2, KDR, PER3, PIK3R2, XRCC2, INPP4B, RAD51, ITGB1, MME, NTRK2, MAPK3, EDNRB, CTU1, PDCD1, RAD51C, ALDH1A1, CYP24A1, STC2, IL24, ERCC6, EPHA5, CRHR1, SREBF2, LPAR1, HP, TIMP3, NTRK1, NR3C1, GRPR, RET, BAG1, BRAF, XRCC1, MUC16, GPER1, SLC37A1, TCL1B, SRD5A2, ERCC4, IRS1, FBL, DHFR, PABPC1, LCP1, MFGE8, ANGPT2, DLG2, AHR, NOTCH3, DCK, DLC1, MITF, CA12, GREB1, CD40, FLT1, FZD3, SLC67A1, EGFR, EFEMP1, CYP19A1, HSPA1B, SETD2, ADAM10, BRCA2, PLA2G4A, ARHGDIA, CD3G, MAX, DLGAP1, JAK2, NISCH, BCAR3, NRCAM, CBR3, PCNA, FGFR3, INS, NAIP, EIF2S2, CTNNA1, HNRNPL, NAT2

Column: 41598_2023_30585_MOESM3_ESM.xlsx-Sheet1-target_gene
Caption: targets of the bioactive compounds were obtained by using the PharmMapper database (Supplementary Table **S2**)  Supplementary Information 3
Genes (378): GABRB3, ERBB4, NEK2, NR3C1, CTSB, TOP1, CYP2C19, FNTA, ACHE, MMP13, TACR2, TNKS, LYN, PLAA, GRK2, ALOX12, ESR1, COMT, BRAF, CES1, GRM2, CDK6, GLO1, NAE1, CTSS, F2, TRPC6, ADH1A, CES2, PPARD, STS, PARP10, ALPG, ALK, CDA, CTSD, MAOA, PTPRS, PTGES, CDK3, GLI2, MMP2, POLB, AHR, PPP1CA, RAF1, PTK6, MYLK, PDE4B, PFKFB3, GABRA3, PTPRF, PLA2G1B, FGR, CAMK2B, DRD4, YES1, RPS6KA2, MMP3, GPR55, AKR1B10, NR1I3, HSP90AA1, CDK2, ADORA3, HTR6, ALDH1A1, SHBG, OPRD1, HDAC4, CASP7, SREBF2, CA9, RGS8, ALPL, FABP1, MTNR1B, CCNE1, GSTP1, TNNC1, PDE10A, PDE4D, CTSL, DHFR, TRPC3, PTPN1, CTSK, AKR1C3, CA3, GABRA1, PIM1, PLK1, RORC, MEN1, HTR7, ESR2, TGM2, RORA, INSR, HTR2A, NQO1, MAPK14, TRPA1, LCK, CYP17A1, COQ8B, SERPINA6, ARF1, CYP2C9, NEK6, DYRK1A, CHEK1, MAPK11, PDPK1, DAPK1, CA12, BLK, EPHB4, CXCR1, GABBR2, MGLL, TYR, EPHA7, HTR1A, TPO, ADRA2A, FHIT, GALR3, CYP11B2, MPG, NR1H4, CMA1, TRPM8, SLC6A2, PARP1, SHMT1, ESRRG, EPHA3, KCNA3, GABRB2, ERN1, FNTB, G6PD, CAPN1, CDK5, ALOX15, XDH, MME, CTRC, DRD3, PYGL, TTR, EPHA1, PIK3R1, SLC5A7, CLK3, PTPN11, IL2, APP, AMY1A, NOS1, CD81, ADH1C, ALOX5, WEE1, IMPDH2, TXK, SQLE, HCRTR1, AR, RHOA, PRKCA, CA13, PABPC1, KIF11, PGR, ST6GAL1, KCNA5, FABP5, DUSP3, FABP4, PGGT1B, DCK, BTK, TYMS, IGF1, TGFBR1, MAPK1, ACP1, MAOB, MIF, SOD2, NPC1L1, FGFR1, CCNB1, PTK2, SYK, GLI1, DRD5, CA5B, CASP3, SRC, CYP19A1, PLA2G2A, CCNB3, CA6, ARG1, CA5A, CYP2D6, FGFR2, PTGS2, TERT, ALDH5A1, SIGMAR1, PKN1, MMP7, HCRTR2, DRD2, MAPKAPK5, GRM5, S1PR3, PPARA, CCNA2, HSD17B14, FABP7, MAPK8, CA1, ABCB1, AKT2, ABCG2, CA2, TNNT2, KDR, PRKCZ, PRKCD, EPHA8, QDPR, GABRA5, CFTR, DYRK1B, HDAC2, FAAH, GPR35, PTPN6, ESRRA, FKBP1A, CNR1, VCP, AURKA, IGF1R, NQO2, CA7, ADRA2B, ABL1, EPHA2, HMGCR, CSNK2A1, NOS2, TYMP, CNR2, HSPA1B, UMPS, CA4, MDM2, ADRB3, LDHB, COXFA4, PLAU, XIAP, MET, CDC25B, ABCC1, ADRA2C, ALDH2, FUT7, EGFR, TNFRSF1A, MAPK9, CXCR2, DRD1, F3, PTPN2, MC4R, PREP, BCL2, AVPR2, GABRA2, EPHB1, JAK2, GSK3B, CHRM5, GABBR1, ALDH3A1, MMP1, KDM4E, EPHB3, BMX, ADH1B, PIK3CG, CTSG, ADORA1, CA14, ATP12A, RPS6KA3, CLK1, TBXAS1, TNKS2, RPS6KB1, ESRRB, KIT, CDK4, CD38, UGT2B7, AKT1, SETD7, ADORA2B, PTGS1, CHRM1, EPHA6, AXL, MTNR1A, PHLPP1, AURKB, HTR2B, EPHA4, BCHE, CDK5R1, FABP3, CCNB2, CDK1, TNNI3, AKR1B1, GRK6, TSPO, PPARG, CCNE2, HSD11B2, FLT1, CYP51A1, HSD11B1, CTNNA1, HTR2C, ODC1, PDE2A, ABAT, MMP12, CSK, NR1H3, GABRG2, PDGFRB, PLG, GSR, BMP2, SLC6A4, SLC22A12, NOS3, HSD17B2, CHRM2, CBR1, NOX4, RGS4, ADORA2A, FLT3, MPO, CRHR1, ADAM17, MAPK10, EPHB2, HSD17B1, TYRO3, MCL1, ALOX15B, CYP3A4, VDR, CYP1B1, EPHA5, ADH4, CHRNA7
